Paper: PMC12721125 (part 29 of 164)
Source: Rummagene, which extracts columns of genes from supplementary tables. Genes are given as human symbols even where the study used another organism, and not in the table's order.

Column: peerj-13-20467-s006.xlsx-c5_go_v2023_2_Hs_symbols-Unnamed_76
Genes (1774): ANO6, EIF6, CWC22, CHRNA7, NF1, ZNF205, SHC1, CYBA, BORCS8, EXT1, ERN1, DEFB114, SNX9, CLDN5, KCNE1, NAA80, SLC15A1, CLEC7A, MMP14, ARHGAP31, TWF1, MFSD2A, STC2, CSN2, CLPSL1, FOLR1, INPP5E, CORO1A, MEGF11, NCOA1, GABRR2, CXCL12, FAM161A, CLINT1, HAPLN2, ARHGEF4, ATG9A, DEPDC5, CHMP5, STX18, CDH17, CTCFL, FGF9, LRFN1, GNMT, SNW1, HSD17B1, IL21R, ATP7A, BAG6, SOX9, RPL10A, CDC20, EIF2AK2, SCN2A, CLEC11A, AKT1, USP27X, BIRC2, ATF5, BBS2, ULBP2, LHX2, WNT7A, PRKAA1, ARG1, PDK1, S100A7, DICER1, PATE4, UPP1, APCDD1L, SEC16B, STAC3, H3-4, TTLL12, BAX, FYCO1, CLIC4, GHRL, RPP14, EFTUD2, CNR2, SPRED1, HSPA5, GCSAM, HOOK1, C1GALT1, SYTL2, CHST10, CRY1, MAPK8, EXOC3L4, WIPI1, NR3C1, IGFBP5, NTF3, PAX6, NDUFV1, MMP2, CTNNB1, RASL10B, EMILIN1, TASOR, UROC1, KLHL3, DTX3L, CIITA, CXCL2, BCL3, TEC, CAPN8, CTSL, LYAR, TREX1, KMO, CSNK1A1L, CYP7B1, MCM9, PTPRJ, FGF10, HCFC1, INPP5J, EPS8, PECR, MLNR, DLX2, PLAG1, PWWP2A, PHF20L1, PTCH2, TFRC, PTPRC, RRAGB, GPC3, CCDC117, SSU72, ANGPT1, BBS4, NUP107, NOD2, SH3BGRL, CBLN1, RAB17, F2, SYT15, GPER1, TGFBR2, MPC2, GRM6, ARHGEF2, CIRBP, POLDIP2, EIF4G2, CHN1, TGFB1, GLRX2, FLT1, HYAL2, CEP135, GLRA2, EGFR, RHOB, CAPZA3, OSBPL3, BMF, DNAH2, RNASE3, CTPS2, PENK, CXCL6, CGNL1, CHRNA2, MGAM, HSD3B7, MYH7, PALS1, PPP1R9A, HRH1, CDK10, RBM24, SGMS1, FZD5, BAIAP3, CHRDL2, NDUFB6, BMP7, PLEKHA1, LSR, BTNL2, RFX4, CARD8, TULP1, MYRIP, SLC15A4, POLQ, FNDC3A, EDN3, B4GALT5, PSENEN, AZIN1, ILDR2, KCNA4, IMPDH2, IGF1R, CACNG7, RNASEH2B, ENTPD7, CASP4, EXOSC5, KLRC4, DUX4, PXDNL, CMPK2, SEMA6D, GATA1, GNA15, IL12B, DDX39B, TKFC, SYT6, NTSR1, PPA2, SLF1, TAOK2, RUVBL2, NEXMIF, MRPL51, PIK3R1, COL3A1, CPT1C, PRMT5, CPHXL2, CTSS, MTHFD1L, HPCA, ANK3, OPRM1, DDB1, ATP6V0D1, CITED2, PTTG1IP, SOX11, VPS13B, TLR7, ING4, OR10K2, GRIN2C, P2RX3, OR1A1, NDRG1, STX5, OSBP, APOH, FGFR3, PTPN14, CUX2, PLPP7, GPX4, EIF2AK4, SAMM50, LHCGR, CASR, CALM1, RAB6A, KLHL31, MAP3K13, SCAP, CASP2, NPAP1, CLCN7, PIAS1, ENTPD5, GRIA3, OAS1, RPAP1, DHFR, TP53BP2, FNDC4, AJUBA, TSPAN12, CARMIL3, CUL3, MITD1, PTGS1, GLYATL2, CHST8, KCNA5, BCAN, KLHL41, CFAP58, PICALM, LIMK1, INSR, BTAF1, RPLP1, DPYSL3, TGFBR1, ZP3, NKX6-1, ELP5, MAP2K4, OSM, HBB, TWIST1, CSNK1A1, SUMO1, HPX, PRKCE, ANXA3, ALDH1L2, SLC1A3, SLCO4C1, ASB5, DNMBP, UNC13A, DOCK9, STXBP1, OGDH, ARHGDIB, ECHDC1, B3GAT1, CEP44, CDKN1C, CCT7, KCNJ8, ANTXRL, CMIP, YWHAB, UNC13B, VAV1, GGTLC3, PTPN9, WNT1, SEMA6C, NR4A3, PSD2, C1QTNF4, COL19A1, COLEC12, MTPN, DAB2IP, SYK, EPHA1, RAMP3, CREB1, DYNC2H1, PTPRH, F2RL1, AOC2, STARD13, PCSK6, CCDC78, GNG13, UBB, KIF5A, TEX15, CR1, PRDM8, FMO5, NDST2, FGF13, KCND2, SCRIB, DRD2, JCAD, PRKDC, GNA12, FOXJ1, TTBK2, TBK1, PKP2, ATP8A2, OXSR1, NDC80, AVP, TOR1AIP1, MARCHF5, SNTB1, SLC26A1, GNPDA1, KCNB2, BICD1, ASCL4, E2F2, IL31RA, SCMH1, JAZF1, CCL8, XKR9, HMX2, NR0B1, TBC1D23, PPP2R1A, ITPR1, GUCD1, NUP155, EPO, SLC39A4, DCAF4, MAPK7, CSF1, PELI1, HAP1, ACSM5, SEMA3C, TNNT2, CRABP2, SMC5, AMPD3, KCNH4, HTRA2, CLASP1, CADM1, MMUT, JADE1, CD226, DMRT2, BMP6, KCNK3, POT1, SNRPB, HEXA, DIP2A, ATP5PB, SGK2, MRPS26, SOS1, SLC38A2, BCL11B, NAA10, NSMF, NRIP1, PGAP2, SUPT6H, GPLD1, CARTPT, SPINT2, IKBKG, COMMD1, SMAD3, MIB1, PABPN1L, MISP, CDKN1A, DGKI, DDIT3, EDN2, CCDC39, PF4, TNNI3K, ARRB1, WARS2, PPIA, SETD1A, ECT2, LRRC8A, NHP2, CD1D, CRYBA4, HSP90AB1, DCP1B, DYNLT4, CAMK2A, ASZ1, CDH2, USP17L22, KMT2A, DDX11, HADHA, CDC42, EZR, CIMIP2A, NDUFS4, NDP, P3H2, SYNE1, NELFA, SHCBP1, TRIP6, CDKAL1, DEFB129, CAMKK1, MZB1, PRELID1, RIF1, SMAD4, PER2, HOXB8, NOX5, SLC26A6, CD74, TOB1, CD19, GPR18, RNASE2, MTM1, PPP1R15B, RAB11A, PACSIN1, RC3H1, PHF10, GBP1, HESX1, GSK3B, CFAP70, PLCXD3, CPS1, EGR1, NOM1, MEF2C, GHITM, SLC11A2, DLX1, SMARCA4, SMOC1, KANK2, ITPKA, PNMT, GBA1, CD81, CDH1, C3, AIMP2, MAPRE3, AP2S1, RSPH1, IL12A, AGPAT4, PPP1CC, RABEP1, ONECUT1, CD300A, XPO1, G6PD, FOXP3, EGLN3, ITM2C, GCNT2, NDUFA9, ANAPC2, AKR1C4, CD40, PRKAG3, CD3G, NCKIPSD, CCN3, CEACAM1, GRHL2, SLC12A1, CAV1, COL4A3, BCCIP, CALM2, EPHB2, NELL1, DOCK3, CLIP2, REST, HACD2, IL36RN, BCL7A, CD44, IL17A, BCL2, INO80D, EVL, NR1H3, RBBP7, HNRNPU, YOD1, TP53, CDK11B, TNFRSF13C, CD1E, NPM1, UBA52, KIDINS220, TBX20, CACYBP, GABBR1, RUBCN, CEBPA, SLC35C1, GIGYF2, MPST, HDAC6, DNM3, APOA2, TMEM39A, CENPN, LRCH1, LUC7L, TRIM6, DDX52, NOS3, CD80, RNF207, CREBBP, CDC6, TMSB4X, DEFB118, CD86, ARAP1, COBL, IQCB1, SPRR2E, ELANE, RARA, MMRN2, KAT6A, KCNAB1, VEGFA, CCL4, OPRK1, GPR173, ATG2B, CST1, CLECL1, ALX1, NSMCE1, PIGO, VLDLR, USP4, MICB, SBNO2, CNR1, LPAR1, SRC, STAT2, ANGPT4, TENM4, CSPG4, TNFRSF11A, MYH13, PEX5, CHMP2B, EPB41L5, MS4A1, POPDC2, CHMP4C, BCR, ANO1, ORMDL2, MMP16, BCL7C, HOXD13, NRG1, PAQR7, ATP8A1, CD47, SPON2, CHST15, SLC17A8, FADS2, ROCK2, PTPN18, HDAC4, HPRT1, TCAP, RIT2, ARMCX1, MYL6, CXCL8, MAD2L1, LY6E, TBC1D2, GPR65, IL18, AR, SIRT1, PTPN11, TAX1BP1, UGT1A8, MAP2K1, ECHDC3, MKI67, PRKAR2B, CACNB3, APPL1, FBF1, RUFY3, FGF2, APCS, KAT2B, OPHN1, CXCL9, MYLIP, VPS25, ACSM3, CTSC, MIER2, ALOX12, ITGA2, SLC6A20, TIRAP, F5, KDR, MRPL50, POU2AF1, TDRD12, HDAC3, CAV2, EIF2B5, ITGB1BP1, FADD, ARF6, DISC1, SPAG9, KCNK7, TWF2, NR4A2, VCL, TARBP2, SNRPA1, INO80C, MSH2, CDC25B, SPTAN1, NDUFA1, STIMATE, GRK2, LMOD3, CHRNA4, TPX2, BRIP1, CCNE1, F2R, GATA6, CCBE1, ATP6V1B2, ESPL1, PTPN6, ID2, ARSF, C2orf69, RPS19, PLA2G3, METTL3, DLG1, XPO5, H4C7, KAT14, MCM7, RC3H2, PUS3, FBXL15, EPAS1, IL10, SYT7, ATCAY, COL26A1, FBLN1, LDLR, SCAMP4, SLC6A4, SETX, AP2A2, TRAK1, IGBP1, USP17L12, GOLGA8B, ATP2B4, SLITRK2, SH3RF3, STAU1, ING2, GRK1, PREPL, LPCAT3, SLC44A5, MIF, MAD2L2, NFKBID, TNFSF13, SYT2, TAL2, PBK, WNT4, STX4, BANF1, PRKCZ, CXXC1, NEUROG3, KAT2A, BOK, NEK7, RASD2, ATP1B1, FGL2, TSC1, GOLGB1, GNAZ, EPS8L3, SALL1, DENND1A, MARK2, BTN3A2, CYP1A2, DMD, ATP5ME, CXCR4, APP, HEG1, MAVS, TRAPPC4, CYP4F11, FSIP2, YAP1, HACD3, PHYHD1, IL1B, TP53INP2, KIF3A, ATP5F1A, DAPK1, LAMA5, EEF2, ACSL5, INS, GSTO1, C19orf12, LILRB1, IFNG, POGLUT3, GAS6, LEF1, BRSK2, CACNB2, SPMIP6, SLC75A1, MITF, ATP6V0A1, PRRT1, ASAH1, SPG21, NMUR2, PLSCR4, LYZL2, PRKACA, PPP2R5B, APOA1, SIMC1, PKHD1, CORT, BDNF, OPN1SW, SNCA, ITGA3, ARL6IP1, HPD, DPM3, CLASP2, CLU, CDC14B, GP9, RELN, IPPK, PELO, GPR132, LGALS9, IRS2, ENTR1, ATXN1, NKG7, ARPC1B, SASH1, PDPK1, CACNA1S, CAD, SLC18A3, XDH, FLNA, IRS1, PLK1, RITA1, NUDT3, C1QC, DDX17, SEMA3F, CX3CR1, NTN1, SMARCC2, LYG2, LAMP3, LIPG, PTPN2, BLOC1S1, CTNNA3, USP9Y, HTR2C, RPS9, RANBP3, TNR, GBF1, ESYT1, RACGAP1, PSMD8, CSDC2, BAIAP2, CHMP2A, AQP12B, ERCC6L2, BHLHA15, CFL2, SLMAP, OTUB1, RBPMS, STATH, PTGES, CDC42EP1, EXTL3, CAPG, IFNA5, SCYL1, HACE1, MAPK3, MTMR2, TBL1XR1, CENPF, GATA2, FGA, GPAM, RELA, ART1, SLC52A1, COPG1, DMRT1, SPTSSB, CAB39, H3C10, E2F7, EIF4EBP2, TMEM131L, CAPRIN1, GTPBP1, LRP4, CCL7, HAUS6, BOLL, APLP1, SPINK4, ATAD3A, DNHD1, TSG101, CAPNS1, NFE2L2, SHH, DENND6A, DPY19L2, SLC25A22, FLOT2, GNB5, IL36A, CLDN8, P2RY2, KDM1A, GCM1, SART1, CDHR5, SNRPF, FN1, CCNG1, CARD11, GRIN3B, RAB2B, PRKCQ, CD36, PPM1A, PRAP1, DOK7, LBP, ZFHX3, PPP1R8, SET, CBLC, LONRF3, EIF5A, CDKN2C, CHD4, BRAF, FLT4, ATP5F1C, EIF2A, ATP2A3, HIP1R, DDR2, SNX7, IFNA2, DNM2, PACSIN2, ESRP1, GAPDH, SDCBP, PIK3C2A, CPNE1, ATP6V1B1, DLC1, SPP1, CYP4X1, SCN5A, THRA, SLC1A2, DDT, IL4R, TDG, CORO1B, KRT9, SYN1, PRKCA, NRP2, SLC7A13, TRMT13, TBC1D20, DLX5, EXOC4, KATNAL2, PLCB2, NDFIP1, S1PR4, NEB, NEDD4L, CYP2C9, RBM39, ZFPM1, SYT12, SCN3B, CPE, CD151, CCR8, MALT1, CDC42EP2, HIF1A, DMC1, PTCH1, ARHGAP35, HMGCS1, FOXO1, NSG2, IL23A, CCND1, PYHIN1, TK1, ATP2B1, STAT4, MED24, MAP1S, MED1, HSPB1, CTBP1, SYNGAP1, FMO4, LAT, AQP1, MTA2, INHA, PPARD, SLC39A2, KIRREL3, SRSF9, COQ6, BNIP3, CBLN4, FBN1, DNAJC15, SLC39A8, OR13C2, PLA2G4A, C1QB, BAK1, EFHB, CNTLN, CORO2B, FCRL3, TXNDC15, GAD2, FOSL1, NOX1, TGFB2, TEX14, ATG4B, PIP4P1, COTL1, APLNR, KRT77, FGFRL1, IFT172, DVL3, CCL1, UGT1A1, CPB2, E4F1, MAOB, CYSLTR1, BMPER, CSF1R, GABRB1, ATP1A2, VPS4A, UBE2C, SLC25A46, RANBP17, CHPT1, SETD1B, CHRNB2, RNF169, LARS1, RPS27L, ANKRD17, DLL1, CLCC1, AVPR1A, THBD, PDGFB, LONP2, UGP2, KLK7, NDUFA11, NLGN1, ARHGEF16, MTOR, UBXN1, KCNK10, OVOL2, SCN9A, MEFV, CDKL5, RGCC, CCNF, SLC20A1, GLUD2, NUP43, ERBB4, NCOR1, SLC4A5, GPR68, ATXN3, SLC25A11, LAPTM5, BCL6, IGFBP7, DHX8, SIX1, HAUS5, LRRK2, CCL21, CACNA2D1, GAB1, BMP4, TFAP2B, GTF2H2, SEMA3E, TREM2, LIF, AZGP1, RBP1, ATP6V1C1, CDHR2, NXF3, BAZ1A, CDK6, RAB38, NHERF1, LPGAT1, ATP9A, NMD3, SPIRE2, MNS1, STRN, FDFT1, ENPP1, RACK1, CASP3, AXIN2, BAG2, GUSB, PPBP, VAX1, AK4, POPDC1, SLC4A4, FHOD3, CPEB4, CLVS2, PRKN, PLN, ERN2, CDC23, TLR1, DEPDC1B, DXO, CGAS, GDF7, HLA-DRB3, CACNG5, SLC35D1, HTT, PSEN1, MDK, OSR2, KL, BABAM1, IFT140, HIP1, HADHB, OR5M11, ARK2C, GJA10, DYNLT2B, C1QBP, CCDC88B, MICALL1, FXR1, CALML4, IRAG2, RPSA, CPEB1, ARPP19, GPR143, CACNG1, CUL5, SLC27A5, GFRA3, ATP1A1, CX3CL1, DCAF5, SLC6A9, NEIL3, HMGCS2, NRXN1, GRIA1, TAF9, ADIPOR1, FOXB1, C8orf44-SGK3, PTPN22, CNTN1, FBXO22, DDX5, USF1, PIGQ, NRP1, AP2M1, PPP1R3E, TACR3, DNER, GRB10, HNF4A, IGF2BP2, HGSNAT, LARP1B, PSRC1, JPH1, NONO, MAP1B, ARFIP2, MGLL, DLG4, HNRNPA1L3, CNIH2, FASTKD1, NR5A1, USP15, MFAP4, CRY2, CHRM1, SMAD7, GLI3, ALOX15B, ILF2, PARP2, SOCS3, C1D, MTA1, ARG2, GPT, P2RX7, MIMS2, TBC1D16, ARHGEF17, SASH3, ESR1, PDLIM3, TYW1B, BIRC3, CD28, PLK3, KCNJ3, CHST1, NFKB1, HMGB1, DHX36, HP, RPL23A, WFS1, CLCN3, FBXO38, IARS2, SNX2, FOXD1, CD33, PARP3, SLC47A1, HLA-DPB1, GPR3, CIB1, SEMA5A, PRKAG2, RGS2, OPA1, ANXA1, PPP3CA, SMO, APOM, CD2AP, CPA6, GAD1, FCGR2B, GADD45A, HNRNPAB, PLA2G10, INTU, GNPDA2, AP5M1, TRMT112, LIMS1, ATG5, DGAT2, HRG, AMBRA1, MBD5, LAPTM4B, SNRPD3, GCK, BRD7, DDX60, ARHGAP1, BTN2A2, TIAM1, CASQ2, NTRK1, SREBF2, OGT, SORBS1, NKX2-3, HMGCR, FRMD5, GREM1, EFNB2, GTF2F1, ETAA1, VAMP3, APOBEC3D, EIF2AK3, TATDN1, EIF4G1, APH1B, XIRP1, KLK11, LGR4, NUP93, DAZ1, CCNB3, CDK2AP2, GPS2, WNT3, KCNMB1, ESAM, CCSAP, UBL4B, CHRNA1, STUB1, BRINP2, ELMO2, GRID2, TRARG1, HAX1, RXRA, HSF1, COL2A1, SLC1A5, UBL4A, KCTD21, ETNK1, TEDC2, SMURF1, CD300LG, BUB1B, RAET1E, CCDC154, ATP6V1H, KRTAP4-1, METTL16, NOL11, BCLAF1, IGF2, RER1, MSR1, CD274, PHF19, VBP1, ASTL, OR10H2, OPN1MW3, CARMIL2, BACH1, HLX, IL2RG, PADI2, DCTN2, LAMTOR4, FBXO4, NDUFB7, KREMEN1, CCDC18, CXADR, GHDC, DVL1, CCR3, UBQLN2, GLDN, LGI3, DIPK2A, RUFY4, CNOT12, LDLRAP1, ATP5PO, SMPDL3A, LRRC8D, MAP4K2, PPARG, GLUL, SYT1, FKBP1B, ARPC2, CIAO3, THTPA, RGS4, HOXA13, TCIRG1, VPS29, SOD1, ARHGAP12, CSNK2B, ENO4, UHRF1, SV2A, LIMD1, CSNK1G3, MAP1A, ST3GAL1, PTK2B, SPRY2, CYTH1, RPL19, HFE, FEZ1, CTNND1, HLA-F, CYC1, MDFIC, ITPKB, LNPK, MET, MT-ND4L, NARF, IL6, KHDC4, EXOSC3, ISCU, SKA3, TBC1D14, GUCY1A1, MBD1, GTSE1, C1R, MRPS10, BECN1, STOML2, GLP1R, ACSF2, APOF, AMIGO1, HMCES, CHD1L, CCDC47, FFAR1, FANCD2, PPOX, PRKCSH, RADX, JAK2, LIG4, METAP1, MMP19, IFI16, RXFP2, MDM4, FA2H, MYOC, MRPS31, GABRR1, ASCL2, PNLDC1, PMP2, UBXN10, APEX1, CRNN, MAP3K4, NVL, PPP2CA, HTRA1, LRRC26, MYPN, MAPK15, IL12RB1, USH1G, EGF, IHH, SPAST, SIX2, MRE11, NOG, RARB, CCNB1IP1, TRIM13, MAP2, DDOST, FAS, CCP110, GNA11, BABAM2, SLC18A2, CRH, SSNA1, POLH, WNT5A, CD24, CRACD, FAM53B, MLLT3, HEY2, PLA2G2F, FLRT3, DAGLA, RUVBL1, LRRC52, CAPN2, IDO1, AQP8, H3C7, TEK, IFI6, CDKN1B, STX1A, BMAL1, TRPM4, KEAP1, BTBD9, CORO1C, CARD10, LRRTM1, BTBD1, RBP2, TERT, ARR3, NCK2, KAT5, TLR2, CDK5RAP3, HCN4, GDNF, MORF4L1, AXIN1, MBP, ARHGEF11, FNIP2, RAB33B, GCGR, GAL3ST3, CYP4F2, TNIP1, ATP11B, GNPTAB, MT3, BORCS5, CDK5, TP53INP1, FERMT1, CDKN2D, MYO18A, CERS2, USP2, B2M, NDUFB5, CPTP, PBXIP1, CHAMP1, GDF6, LIN28B, P2RX2, MLPH, ITGA4, SLC6A3, KCMF1, BACE1, SULT2B1, GEMIN4, FBXO31, MAPK14, RPS20, IRF3, GJB2, PPT1, SLBP, EGR3, CHUK, FOXG1, SLC22A9, AKAP13, PAM16, NOS2, JMJD8, MAP3K5, IL26, NAT2, KCNA1, HSP90AA1, FLNC, PIBF1, GAP43, CNNM4, ARHGEF5, CYP1B1, NKAP, BMI1, NDE1, PIGF, CD160, KCNQ3, THBS1, CFAP74, CYP19A1, RTL4, IDH3A, CD9, SESTD1, SH3RF1, NDUFS5, CTSD, REM1, PFDN5, PDGFD, VAMP2, ASCL1, LGALS9C, UNC13C, TICAM2, CCDC80, SYCE1L, CFAP157, HSD17B12, AUTS2, ANO4, SERTAD1, HTN1, RPIA, HSCB, ERAP1, ZDHHC11, RAF1, DUSP1, EDN1, ITSN1, PDHA1, ANAPC4, RHOC, KLRD1, EFEMP1, RFLNA, ROBO2, RBP4, LAMTOR3, GRIA4, VSIR, DDIAS, CRKL, EXOC3L1, IDUA, OTUD7B, LATS1, TIMM13, CACTIN, CENPE, FOXL2, LPAR3, AGO4, PLA2R1, FUZ, SLAMF8, C1QTNF1, RAB18, KLRC2, ZNHIT3, RAB5A, ITGB2, SHISA6, DYNLL1, IFNE, GEN1, NOD1, LAMB2, APBB2, NLRC3, GGA2, NPPC, AGER, ASCC2, PDX1, SUOX, KRT73, KCNN4, ETFB, EXOC7, SHOX2, CATSPERQ, RIBC2, TNF, NPR2, PIWIL2, ATF7IP2, HJURP, TERF1, ATAD5, GLG1, BIN1, TRH, BRD4, PPP2CB, ATP5MC3, PINK1, NOTCH1, CFAP96, ROCK1, CAMSAP3, RCC2, SPPL2A, PRKCD, CST7, TAF5L, KLHL12, NGF, CYBB, CASQ1, PDLIM5, SLC6A12, SERPINB2, TIMP3, L3MBTL1, GLA, NUPR1, HNF1B, RFFL, VPS54, CEACAM5, SLC10A2, FGFBP1, INHBA, TSC22D3, CAMK2G, IL1R1, SLC1A7, NPFF, ERMN

Column: peerj-13-20467-s006.xlsx-c5_go_v2023_2_Hs_symbols-Unnamed_77
Genes (1765): MTA3, B3GAT2, NOP53, OPRL1, PPM1F, TIRAP, GP2, RPS6KB1, CTDSP1, EMX1, CCNE2, GADD45A, YAP1, AP2B1, CCR1, JAK3, BPY2, APPL1, MCRS1, KRT19, CD8A, NOS1, SLC25A12, NDUFA12, GNMT, ESPN, PBX1, RNPS1, EOMES, MTRES1, HYAL3, IL6R, H3-3A, ATF1, TYSND1, ICE1, DAPK2, ETF1, DYNC2H1, IL23R, DRC1, CYP4Z1, RPL24, FOXN4, CTR9, BNIP2, ARRB2, BAZ2A, RANBP6, STRIT1, HAO1, C3, IL34, SF3A1, KCTD1, STK39, KIF3B, CDKN1A, TRPV1, BAX, IL2RA, FRG1, LRRC55, IL1RN, MYH11, ELSPBP1, PIGS, SPATA18, UNC13B, TRIM14, VPS35, FLT3, ARID4A, GRK4, FUS, PIN1, ARHGEF18, HLA-A, CDK5R1, HPN, MRPS11, PF4, CACNA2D2, CALM3, CCNO, NQO1, CPEB3, MRPS27, LILRB1, INHA, RAD21, CASK, TRPA1, POU4F2, EIF4G3, ATPSCKMT, RAB11A, NEBL, SNAP23, FPR2, KCNK12, BCL9, IFRD1, MYBL2, WNT3A, IFNA6, BACH1, KCNAB2, CBARP, CEP63, RRP1, ESAM, CAV3, ANKRD6, AKAP5, CYP8B1, FRMD7, ELP6, CCL5, DDRGK1, PCSK4, CPEB2, RACK1, MMP2, APOD, ATF2, MAP2, CAB39, RORA, USP33, AP3B1, ATP1A3, EEF2K, CCDC187, TOB1, UFL1, MRNIP, FOXO3, NOTUM, MAGI1, FLCN, WDR37, PIGR, ATF6, BLM, CHD2, EZH2, CPT2, BTK, MBD2, C1RL, PCSK1, NTF4, DNM3, IZUMO1, FERRY3, CYP4F3, LPAR3, ARPC3, NEK2, VLDLR, NOTCH3, CPS1, LTF, PHF23, CD47, FGB, NRP2, SEMA3G, CD177, FABP1, PDGFA, BMP5, SRF, ARC, PRKCQ, TWF2, APOE, MRPS33, MT-ND5, SRPX2, SON, DMTN, MRPL52, FOXI1, TNFRSF1B, ZEB1, YWHAG, EBP, SLC7A1, ATP8A2, DLC1, ASAP1, KMT2B, TFAP4, NUP98, DGKK, CLDN1, GRB14, SLC7A11, TMT1A, NDUFA10, SIX4, LRFN3, CR1, MLH1, PRKAG3, HSD3B1, PIGP, CADM2, LAMP5, DLG4, CCR2, PARM1, EZR, P3H3, GPT2, SEMA5B, MFF, AVP, CCL8, PHF20L1, IRGM, P2RX4, MESP1, TDP1, SLAIN1, ARHGAP24, GOLIM4, MYD88, MRC1, CDC42EP1, ANXA2R, ARHGEF10, CBLN2, S100A12, CLEC3A, SYCE2, ZNHIT6, B2M, SLC10A3, THEM4, CALCOCO2, CTC1, CDK6, TCEAL7, ATP5PD, NUDT4, AVPR1A, ASGR1, RHOA, USPL1, ASB2, NPC1, CX3CL1, MDK, INPP5J, ICAM1, STK11, CYCS, OTUB2, VPS4B, FADD, CCDC186, H4C8, SEBOX, HPF1, C1QC, CD28, MAPT, ARL1, ELF4, PPP1CC, STAU2, STMN1, CNR1, FNTA, NLGN2, CDT1, AP2S1, MIER3, MYL12A, TNFRSF4, CSNK1D, CHRNA3, KIF14, FAM53C, FGR, CPLANE2, GPLD1, GOLGA2, SOX17, RPTOR, EHMT2, BACE1, SLC39A3, GJA1, TGFB1, KCTD6, HSD17B10, F11R, SLC1A4, ELANE, HTT, SCT, TBC1D5, FANK1, KLRC3, KCNMB2, METTL25B, RYR2, CDC37, KIF20B, DEPP1, SCARB1, ERBB4, RABIF, GPSM2, PINK1, CAMK4, SLC8A1, DCAF4L1, AXL, ULBP3, SPRR2F, ATP5ME, CELF1, NLRP6, ATP5F1A, IFNB1, CEACAM16, SLC6A13, ASPSCR1, PFDN6, INO80E, CSF1R, TLR2, ATRX, C1QBP, SOCS1, LCK, NRIP1, IFNGR1, HDAC1, DEFB118, TAF6, KLK12, CDK1, BSG, DOCK4, TIGAR, CACNA1H, ERAP2, GCNT3, RPP21, ANTXR1, SAT1, CPE, ERG, LUC7L2, EIF4EBP3, HNF4A, CD36, SERPINE1, LIAS, CD207, DEFB130A, CACNA2D1, EXD2, PARL, RAB27A, PTGER1, SLC23A1, COL1A1, TGFBR2, KREMEN1, DUSP10, SGCB, RYK, CRHR1, SMPD1, PTPRU, LEP, GJB6, TNFRSF14, TRIM27, REST, IL12RB1, CCL24, P2RY4, GLUL, PPP2R3C, APOB, UGT1A9, FBLN2, CAPN6, SLC1A6, MS4A4A, CPLX1, CLPTM1, GSK3A, LIMK2, PBRM1, PTEN, ATAT1, FSHB, MMP9, CHAC1, UNC119, HRH2, OTOP1, ATP6AP2, NABP1, ITGA2, SPATA13, KANK1, CITED2, EFNB2, SSU72L1, MAPRE1, CIB1, CRACD, THSD1, CD4, TPM1, H2AX, SNAP25, KLHL40, CAPN2, INPP5A, OGDHL, NPY5R, F2RL1, PPHLN1, ARAF, EPHA4, C5AR1, INS, USP29, TAF3, PARK7, CALML5, XBP1, PNPT1, EDN1, ETNK2, OPRM1, WLS, VCAN, TRIM54, CD5, TEX261, HSP90AB1, ZC3H12A, NPSR1, TRIM41, DMRTA1, TRPM4, SPINK5, OAT, APPL2, CYBA, SLC39A5, STUB1, MAP3K5, MAPK1, HTRA3, CHMP4C, BRSK1, WNT3, GFRAL, GABRR2, ACSM4, ACSM6, GLYAT, PRKD1, XIRP2, SCAF4, BGLAP, CAPRIN2, CCDC88C, HNRNPA2B1, CYFIP1, NUP133, SPPL2B, BICD2, IGF2, UMOD, MIF, ANXA2, CHRM2, SEMA6D, NECAB2, CHST10, GPR37L1, NAT10, IP6K2, NOTCH1, GSTA1, CARNS1, SLC18A3, TMSB4X, CDKN1C, FASLG, DDX41, MARCHF6, MR1, USH1C, GPX1, AOC3, DLX2, TFAP2D, PRKCD, APP, CES1, GTF2H2C, IDH3B, GAK, KLRC4-KLRK1, BMI1, FREY1, CATSPERH, CTNNBIP1, BNIP3L, ITGA5, GFAP, CD151, MVB12A, GCSAML, RAB23, POLI, RAB11FIP3, HRAS, CAT, CXCL10, CADM4, LRP11, CTNND2, DISC1, CLCNKA, TP53BP1, PIR, HTRA1, ZDHHC12, SETD1B, ITGB3, NPHP3, HID1, PYCARD, DRC8, DPY19L1, LRP4, CLDN6, CD40LG, HNRNPC, SUSD4, RARB, AZIN2, PPFIA2, NCKAP1L, FUT1, HADH, TGFBR3, LILRB4, GOLGA4, RIPK1, SYP, FOXA2, NDST3, SNRPE, BIRC5, NAGLU, PI4KB, DHRS7C, CHD5, CLASRP, DHPS, APOA4, OSBPL10, MFHAS1, TP53, ATP5MF, CRABP2, XPOT, SEC13, NSF, STBD1, GABRR3, CREB1, GREM1, MYOM1, RAD50, SMPD2, CCSAP, PLSCR5, WDR83OS, ATP2B1, RARG, HOXD10, ATAD3B, HDGFL2, ITGAL, KARS1, CDH23, NME1, DCTN2, MAP3K4, ATP6V0A2, CD84, EXD1, SIX1, CASP8, CAMKK2, MORC1, RPLP2, INO80D, MAIP1, HDDC2, UBE2B, MUL1, RC3H2, GCG, PDHA2, SALL1, DIPK2A, STIM1, FASTKD2, SYT13, YY1, CASP6, UCP1, OPN3, FGG, FXR2, TECR, TACR1, CHEK2, FOXC1, MGST2, DLL4, CENPE, PTPN22, NAT8, ZP4, TRMT1L, CARMIL2, GLO1, ATXN7, TRAPPC5, MUC1, CXCL3, ORMDL3, RNASE6, UBXN4, P2RX3, HMGCS1, CCR4, MICAL1, ITGB1BP1, ADIPOR2, ASB9, CAPZB, GAL3ST4, TRIM32, PPP2R5C, HLA-G, CYP1B1, PDE5A, MVD, KAT2B, CSF2, COL11A1, SLC20A2, FHL2, PRMT2, ARHGAP32, PTH, ARHGEF39, IRS2, BARD1, DLX5, HIP1R, MEPCE, RPGRIP1L, DRD4, BRAP, KIFAP3, SCO1, HNRNPU, MAD2L1BP, FOXC2, MACROH2A1, FPR1, RHPN1, GTSE1, CEP162, COP1, CACNA1C, STAT6, HEXB, GHR, C2orf69, HAUS6, GPAT2, TMIGD2, CHD4, SEMA7A, GPR37, SLC25A3, NKAP, AK5, RBPJ, PARD6A, CTSV, ATP6V1B2, SMAD4, L3MBTL2, ITCH, DVL1, TOR1AIP2, PDPK1, ATP6V0D2, ATP1A2, NOTCH2, TGFBR1, CNP, REN, GBP2, PLEKHA4, CWC25, BTNL3, CFAP77, AKT2, GRIN2D, CFAP65, CASQ2, AGXT, IL17F, LRSAM1, JAGN1, EGR1, KCNJ4, PLK2, IL18, TPO, FECH, CLASP1, ANAPC5, SLC1A3, NR1H4, CARD10, EXOC8, PTPRC, ITGAM, PRKAG2, HPX, AP1B1, KCND3, DOCK1, CHST11, DNAH3, EXOC5, BORCS6, IFT57, FOXO1, CHRM3, CAMK2B, TAPT1, BCL2, TTBK1, NFKBIZ, RHOG, CDON, IL1R2, CDKL3, EIF2AK3, PRKAA2, POMGNT1, OR13C3, PHOX2B, DAZ2, ATP8B3, OAS3, MTTP, AIRE, BPIFB4, AGT, CXCL16, PSMG2, CHMP5, CHMP6, MALT1, SLC4A10, SH3GLB1, RECK, ATG2A, MTHFR, FGF4, CORO7, DLL1, PRKAR1A, ISG20, KAT6B, ALOX12B, SDC4, H3C11, DYNC2I1, CLCN1, HINFP, PRRT2, CTBP2, CNTN2, ST3GAL2, RAB21, JMJD8, CSDE1, EXT2, MGAT5, PPP1R3F, SLC22A1, LMO3, LYRM4, SLC52A2, GPER1, KCNQ4, CCNG1, TREM2, DVL2, BAG5, CCS, DLX6, EIF4ENIF1, EEFSEC, BUB1, EPPIN, GTF2F2, OGG1, BCL10, GHRH, LPAR1, ATP5MC1, TTC8, GDF9, CDC42EP3, IGFBP3, ESR2, CENPF, FAIM, MMP15, ERCC6, FABP6, RIGI, OPRPN, SETD7, ZFPM1, IL7, ATP7A, ME1, CST11, ECM1, GSTO2, NR5A1, IER3, HSPB1, NDUFB7, SYK, CRHBP, IFT172, ETFDH, ASIC1, KPNB1, SYT8, RFLNB, PSMD9, GLI3, ASCC3, CNGA3, BLNK, ARHGEF7, HMGCS2, PSD3, TPRG1L, CYP27B1, HGSNAT, HAPLN3, UBL5, NDUFV2, MOS, CASP3, BANK1, GAS6, CD1D, HRC, CFAP20, SH3RF2, PIK3CA, CD2, UTRN, API5, IL36B, SAP130, PCID2, LYZ, UQCRQ, PLCB3, SYBU, RGN, SEC61A1, SIRT1, ARHGEF19, LEF1, MIXL1, SRMS, IL7R, SIX3, PRMT3, CNST, TEX11, CENPP, PTK2B, NELFB, NRG3, SH2B1, PRMT5, EIF2B5, NUPR1, SRI, CCR9, ITPA, SF3B3, UBQLN4, SH3BP1, RNF168, IFNAR1, RGS2, FXR1, TMBIM1, PRKN, APOA5, HSF1, CRK, MAVS, GNG14, RET, BRINP3, S100A6, SLC12A2, CSDC2, PRXL2C, VIL1, CENPQ, GDF10, RBBP4, TNFRSF19, GGA3, ARHGEF40, HYOU1, RANBP3L, TAOK3, CDC23, KIF11, PAIP1, SPHK2, ENPP2, APOO, PGAP3, EMP2, CACNB4, OR1A2, DYNLT3, CAPN9, KAT5, MFSD2A, BTRC, CHAF1A, PAK4, ATP6V1C1, OR5M3, CACTIN, TNFSF11, SGCD, RTF1, RAPGEF3, PHF2, TRAK2, PIP4P2, MAP1B, MYL6B, F7, RAB14, RAB8A, TNF, FLII, ANP32A, NKX2-1, CLPSL2, FMO5, ARFGEF1, DAB1, NOL6, MAL2, CABS1, ANO5, FGFR2, SIM1, CDKL5, SCN11A, BUB3, BECN1, LGALS9, GLRA3, GSN, ATG9A, CXCL9, MORF4L2, FAM89B, DDX3X, MYADM, DHX33, DAPK3, CD22, DNAJC19, ELAVL1, POSTN, PLCB1, FBXO5, C1QL1, HDHD5, CA12, GRIN1, SAV1, HEXA, BARHL1, IL13, WDR1, SLC38A3, ATP5F1B, CCL11, BTN3A3, FYN, OR10P1, IFI6, RBMS1, PLCE1, BHLHE41, ARHGEF2, DACH1, PIGG, NDUFS6, EML2, LIMS2, CNIH3, ORAI1, COASY, TNMD, TBC1D17, MSX2, CDC25C, BABAM2, CASR, COQ7, CYC1, CHP1, CORO2A, CCT8, BNC1, DHRS2, BAMBI, VPS9D1, AQP11, CDC20B, PDIA6, MCTS1, EXT1, CFAP73, SLC47A2, SOX9, MACF1, MEIS1, SAMD8, IFT20, CCDC40, ATG9B, CDC42EP4, GZF1, JPH3, NTHL1, ROBO1, ALDH4A1, MICALL2, NSRP1, SGMS2, NPHS2, DKK3, QARS1, AMFR, NOXA1, DHX9, STXBP2, VRK3, DECR2, SLC6A6, CTSG, GLB1, TBXA2R, NRXN1, LDLRAD4, CXXC1, NFKBIL1, KCNC1, CD2AP, RPSA2, SLC38A1, CD46, TDRD9, SNRPG, MKKS, CCL19, PIK3R1, MECP2, SCN4A, RHBDD2, PRXL2A, GNPTG, NKX6-2, PMCH, EVL, INPPL1, PHB1, NDUFS5, SACK1D, CHRNA5, GATA6, FERMT1, HSD17B13, LAMC1, HSD17B3, PPARGC1A, RAD23A, MFSD2B, CDK3, CHST9, CLIP3, ERBB2, FOXP3, FIG4, ARMCX5-GPRASP2, BPTF, KRT78, APC2, TBL1Y, NDUFB6, FEZ2, TBX3, SLC26A7, MYOD1, TIMELESS, CLNK, CXCL1, NADK, LARP4, CXCL13, ARPC2, FOLR2, BLOC1S2, LYN, LRRK2, FDPS, H3C8, SHB, FGFBP3, DDX5, KCNA10, SEC22A, RPL10L, CORO1A, DGAT2L6, NLRC4, VEGFA, C20orf173, RPS7, SLC7A14, GAA, GNAI1, BACE2, LIN28A, SREBF1, SPI1, OCA2, HSP90AA1, BAIAP2, STC1, BLOC1S1, NTRK2, AQP2, TNFRSF21, MYEF2, NDUFB1, NTN1, F2, ACSF3, WNK1, COL4A1, OR10H3, EDN3, AVPR1B, TMOD3, APLP2, BRD7, BTG1, PDK2, FER, MED25, KCNH5, ITGB8, DNA2, MIOS, NDEL1, CFLAR, LIPH, PRNP, ATXN1L, HILPDA, CARD11, ARHGEF12, DDX53, JAM2, OPN1SW, ETV5, PTPN2, INIP, HSPA2, TK1, KLF15, DCTN3, VPS28, FN1, HACD4, ATP6V1C2, RNF113A, SVEP1, ATP5F1D, CMTM3, PRKACA, ANG, SRC, FKBP1B, ACSL6, IL1B, NECTIN1, DDIT3, LGALS3, IL22RA1, ISL1, CTNNB1, RAD51B, NRARP, USP17L13, RABGEF1, PPP1R9B, CSK, B3GAT3, KCNA5, TYW3, ITGA3, ZFAND2A, SVIP, SNCA, RNF8, ARAP1, RBP2, HERC2, SHANK1, C4A, GTPBP2, SLC39A9, IFI16, ATG4C, MAPK8IP2, EGFR, NR2E1, FST, UROS, KASH5, TNKS2, UBAP1, MCU, CCAR1, MAP4K3, SNRPD3, CYTH2, PDLIM4, RAD17, CYP4F12, CTNNA2, NCOR2, TNFSF4, RDH10, SCEL, NRXN2, DLAT, COPG2, GART, RASSF5, TTL, DRAM2, CITED1, GNPAT, CD34, PLA2G2A, STX1B, KIAA1549, RNF125, PRKDC, IL12B, RAB11FIP2, CAV1, MAPK3, USP44, MYC, JAM3, PPARA, TGFB3, GATA3, SMURF2, SMUG1, ECT2, BTN3A1, PPM1B, PDE4B, RARA, HCLS1, YWHAB, FBXO24, SETD2, KCNK9, UHRF2, STEEP1, DALRD3, HSPA1A, RUNDC3A, BAZ1B, LYZL4, TYW2, APH1A, NUP50, RAB5A, DAAM2, MTOR, CTSC, OAZ1, HIF1A, DMD, MEF2D, POT1, BMF, LCE1D, LRP8, CD44, CX3CR1, SYT17, CEACAM1, GATA1, NR4A3, CRYBG1, FZD5, FBXL16, IHH, PAQR8, NUAK1, SLC15A1, SPPL2A, FATE1, PLCZ1, KNG1, TXNL1, HTN3, TMEM9, CLIP1, KRTAP4-11, ALOX5, SLC17A3, PNPLA8, SLITRK3, RPS3, CDC25A, XRCC3, PRAM1, RFX8, SIRT2, PALM, MGRN1, COL3A1, ST14, RIC8A, ASCL2, CEBPB, BCL2L1, ITPKC, ANAPC4, CRYZL2P-SEC16B, ARHGAP10, CORO1C, CDH1, KAT14, CD244, PDGFRB, NOD1, EDNRA, ZNF224, P3H4, PTPN6, NR1H2, HBEGF, SSB, TMEM86B, EGF, WNT11, PPARG, CDK5, SHANK3, TERF2, CXADR, BMPR1A, SCAMP5, PRKCB, SNTG2, KRT74, CREB3, MAPK8, RRAGC, UNC13C, OGN, RBX1, PLK1, OCLN, ERBB3, TXLNG, BBC3, ASAH2, HNF1B, PRODH, PDCD6, KDM1A, AXIN2, HSPBP1, CPT1A, MOGS, CD300LF, GSTM2, INPP5K, SYNCRIP, GML, IRF6, LAX1, ARHGEF25, BBIP1, APELA, NKX2-3, HLA-DRB1, MREG, ZDHHC11B, FOXF1, SSBP1, FCN1, LDLRAP1, MAP1LC3A, GNG8, DENND10, TSC1, ANGPTL3, GDPD5, CDK12, DDX39B, CRYBB1, EPG5, SLC35H1, FUT6, TRAF2, PTPRN, CTSZ, PIK3CB, RPL21, LPIN1, PTPRD, RASA1, ARG2, MTHFD1, ANKRD54, CDC20, CHMP3, CATSPER1, NTNG2, CACNG7, CASP4, THOC1, MAGEA3, YWHAE, CYTH3, LRRTM2, CHMP2B, NPIPA1, SELENON, NR5A2, CD300A, FANCM, OSMR, PLA2G4E, LRP1, SLC5A3, ID3, SCN9A, SLC6A5, ELMO3, AP5S1, CKMT2, GATA2, CLASP2, KAT2A, CDKN2D, SLC35D2, PDCD4, STAT3, GHSR, SYTL2, LGR5, IGF1R, TBP, CSNK2A1, CHST2, IREB2, PLA2G3, TEX264, NTSR1, CD300H, CPB1, G3BP1, MOCOS, ORC1, H3C1, BLOC1S5, PLB1, TP63, KCNJ9, EME1, BGN, MAP2K2, APOL1, ROCK1, DEFB1, TMED2, G6PD, CYP7A1, SCGB1A1, BAK1, ERO1A, GRHL2, KLHL24, DIMT1, HBB, SRD5A1, SNTA1, SV2B, AK1, DMRT3, MMP12, NFKB1, AZU1, CD80, HMGB2, FERMT2, SH3PXD2A, PPP2R1A, BBS4, RAB3GAP1, SYT7, LAMA5, MAP6, GFRA1, EXOSC6, ANK2, SLF2, USP17L23, FBXO7, SMC6, SCP2, PPP1R1A, MME, PML, HDAC2, TENM4, BST1, MOAP1, SMARCD1, NOD2, HEYL, KRT6A, ARRB1, ROCK2, VTN, PROX1, POU2F2, CAPRIN1, RSPH4A, CLCN4, AREG, UGT1A10, SPTB, RGS4, EIF2D, CARD9, CCL2, CXCR4, KDR, TLR4, LOX, HAP1, NF1, MAPK11, EPHA3, GRIA4, JPH2, HDAC5, TF, NEURL1, NOS2, APOA1, NSD2, AMBRA1, SYT3, CXCL8, FFAR2, PELO, MALRD1, WNT7A, GNA15, DRD3, CSN3, RNASE3, CCDC25, MMRN2, CYP51A1, LIPA, KCNMB1, ANTKMT, IQSEC2, CLEC7A, ECHDC2, OTX1, KCNQ1, LRAT, ITPRIP, SNAI1, PARVA, SMARCA5, GBX1, LRRC38, NSMCE2, TLR3, GCKR, CPNE1, USP20, UHRF1, CASP2, SOD2, EGR2, SNRPB, SHH, NHLRC1, CCN2, EXOSC5, CD59, SPRY1, TKFC, DKK1, ARSG, XCL1, RHOB, KCNK1, BCL3, HADHB, CCND1, CAND1, CLDN9, INHBA, TIMM17A, FLNA, SPMIP4, CRKL, ANOS1, EIF5A2, RBM4, DAPK1, GNG10, DBH, LRRC8E, OTP, TBC1D20, CELF4, METTL16, LAMTOR5, TNFRSF9, TGFB2, PPEF1, HSPB6, TCF15, RPL11, IL18R1, PRKAA1, MYH14, SEMA3F, BCLAF1, NLRP3, KIF5B, SLC4A7, MDM2, IMPACT, SLC10A7, RAET1G, PPIF, ITPKB, KDM2B, UPP2, ATP2B3, PTX3, SCN10A, ASCL5, IFNG, CALM2, PRDX3, SLC2A8, AGPAT5, PLA2G1B, CNOT1, CDK11A, BID, NDUFB8, SMOC2, CYP2D6, DCP2, EXOC4, GORASP1, MRPL51, SELE, NAA11, CPNE2, PDE6C, WHAMM, HVCN1, DRC9, GRM1, AKT1, SPAST, MCMBP, EVI5, PTGS1, B9D1, IL10, L3HYPDH, APOBEC3F, CACNG2, ERCC2, HAUS7, DRD2, ETV4
